Paper: PMC7341735
Gene lists read by software from the paper's tables and supplementary files (Rummagene). Names were converted to human gene symbols, whatever the organism studied; row order is not kept.

Column: 41467_2020_17205_MOESM18_ESM.xlsx-tissue_specificity_rna_kidney_e-Unnamed_3
Caption: whole-body tissue comparision44 99 were significant down-regulated by JQ1 in the kidney (Supplementary Data **15**)  Supplementary Data 15
Genes (328): ABAT, ABCC2, ABCC6, ACE2, ACMSD, ACOT4, ACOT6, ACSF2, ACSM2A, ACSM2B, ACY1, ACY3, ADGRF1, AGMAT, AGXT2, AIF1L, AK4, AKR7A3, ALDH1L1, ALDH4A1, ALDH8A1, ALDOB, ALX1, AMN, AOX1, AQP2, AQP6, ARSF, ARSL, ASPA, ASPDH, ASS1, ATP6V0A4, ATP6V0D2, ATP6V1B1, ATP6V1G3, BBOX1, BHMT, BHMT2, BICC1, BICDL1, BSND, CA12, CALB1, CALCR, CCDC150, CCDC198, CDC20B, CDH16, CDH6, CDH9, CDHR5, CHDH, CLCN5, CLCNKA, CLCNKB, CLDN10, CLDN14, CLDN16, CLDN19, CLDN2, CLDN8, CLEC18A, CLEC18B, CLEC18C, CLNK, CLRN3, CLTRN, CMBL, CRYAA, CRYM, CTXN3, CUBN, CYP27B1, CYP4A11, CYP4A22, CYP4F2, CYS1, DAO, DCDC2, DCXR, DDC, DEFB1, DHDH, DIO1, DMGDH, DNMT3L, DPEP1, DPYS, DUSP9, EGF, EHHADH, EMX1, EMX2, ENAM, ENPEP, ENPP6, EPCIP, ERICH4, ESM1, ESRRB, ETNK2, FAM131C, FAM151A, FAM24B, FCAMR, FGF1, FGF9, FIGNL2, FMO1, FMO4, FOXI1, FREM2, FRMD7, FTCD, FUT6, FXYD2, FXYD4, FXYD6-FXYD2, G6PC1, GALNT14, GATM, GCGR, GDF3, GGACT, GGH, GGT1, GK, GLDC, GLOD5, GLTPD2, GLYAT, GLYATL1, GPAT3, GPC5, GRB14, GSTA1, GSTA2, HAO2, HAVCR1, HECW1, HGD, HMX2, HNF1A, HNF1B, HNF4A, HOGA1, HOXC10, HOXD8, HPD, HPN, HS6ST2, HSD11B2, IL17RB, INSRR, IRX1, KCNH6, KCNJ1, KCNJ10, KCNJ15, KCNJ16, KCP, KHK, KIF12, KL, KLHDC7A, KMO, KNG1, LGSN, LHX1, LOC102724652, LOC107983987, LRP2, LRRC19, LYG1, MCCD1, MEI4, MIOX, MME, MRO, MT1F, MT1G, MT1H, MTNR1A, MYO3B, MYOM3, NAT8, NELL1, NHERF4, NOX4, NPHS1, NPHS2, NPR3, NXPH2, OGDHL, OR2T10, OTOGL, PAH, PANK1, PAQR5, PAX2, PCK1, PCK2, PCSK1N, PDZK1, PDZK1IP1, PFN3, PIPOX, PKHD1, PKLR, PLA2G12B, PLPPR1, PM20D1, POU3F3, PRODH2, PROZ, PRR35, PTGER1, PTGER3, PTH1R, RALYL, RANBP3L, RBP5, RDH8, REN, RHBG, RIDA, RIPPLY1, RNF152, RNF212B, SCNN1G, SFXN2, SHISA3, SIM1, SIM2, SLC10A2, SLC12A1, SLC12A3, SLC13A1, SLC13A3, SLC14A2, SLC16A12, SLC16A4, SLC16A9, SLC17A1, SLC17A3, SLC22A11, SLC22A12, SLC22A13, SLC22A2, SLC22A24, SLC22A6, SLC22A7, SLC22A8, SLC23A1, SLC23A3, SLC25A48, SLC27A2, SLC28A1, SLC2A9, SLC30A2, SLC34A1, SLC34A3, SLC36A2, SLC37A4, SLC39A5, SLC3A1, SLC47A1, SLC47A2, SLC4A4, SLC4A9, SLC5A10, SLC5A11, SLC5A12, SLC5A2, SLC60A1, SLC6A12, SLC6A13, SLC6A18, SLC6A19, SLC7A13, SLC7A7, SLC7A9, SLCO4C1, SMIM24, SMIM32, SMIM34, SMIM35, SMTNL2, SOST, SPP1, SSC4D, STAP1, STK32B, SUCNR1, SUGCT, SULT1C2, TAL2, TCF24, TFCP2L1, TINAG, TLN2, TMEM132E, TMEM139, TMEM174, TMEM207, TMEM213, TMEM252, TMEM52B, TMEM72, TRABD2B, TRIM6, TRPM3, UGT1A6, UGT1A9, UGT2A1, UGT2A3, UGT2B7, UGT3A1, UMOD, UPB1, UPP2, VAV3, VEPH1, WDR72, WNK4, XPNPEP2, ZFAT
